Gene lists read by software from the paper's tables and supplementary files (Rummagene). Names were converted to human gene symbols, whatever the organism studied; row order is not kept.

Genes (15): ATP5PO, CAT, COX4I1, COX5B, FIS1, GAPDH, GPX1, HMOX1, MFN1, MFN2, NDUFB5, POLG, SOD1, SOD2, TFAM
Column: molecules-26-00313.nxml--Target_Gene
Caption: Nrf-2, TFBM, POLG, ATP5O, Cox4I1, COX5B, NDUFB, FIS1, MFN1, and MFN2 are listed in **Table 1**  Primer sequencesATP5OCOX4I1COX5BNDUFB5FIS1MFN1MFN2TFAMPOLGSOD1SOD2CATGPX1HO-1NQO-1NRF2GAPDH

Paper: PMC7826659
